Paper: PMC4247169
Gene lists read by software from the paper's tables and supplementary files (Rummagene). Names were converted to human gene symbols, whatever the organism studied; row order is not kept.

Column: v1.xml-Table_1-Cytokine
Genes (11): IL13, TNFSF10, CCL2, CXCL10, MMP9, CXCL13, VEGFA, IL10, TSLP, IL17A, CCL7

Column: v1.xml-Table_3-Cytokine
Genes (6): CXCL13, VEGFA, MMP9, IL10, TNFSF10, CCL2
